Paper: PMC5988513
Source: Rummagene, which extracts columns of genes from supplementary tables. Genes are given as human symbols even where the study used another organism, and not in the table's order.

Column: main.nxml--ID
Caption: by the master-regulator search that correspond to 19 different PASS activities is shown in **Table 3**  List of 30 potential targets identified by the master-regulator search corresponding to known PASS activities. “Reached from set” – number of transcription factors from the initial set of 49 TFs (see Table 1) that can receive the signal from the master regulator through the signal transduction network with a number of steps less then 10. “Score” – score of the master regulator computed as described in the Methods section. “LogFC” – the logarithm to base 2 of the Fold Change of the expression of the gene encoding the corresponding master-regulator protein in the MTX-resistant versus sensitive cells. “Proteomics” – “yes” means that the respective protein was detected by the proteomics experiment in the HT29 cellsITGA9PRKCATNFRSF10DCTSBPRKACBTGFB1ADAM9TNFRSF10BPRKD3PDE4ATHRBPSMF1TGFAPDGFATGFB1I1HDAC5DPP4TGFB2RARGTNFSF13BJAK3TUBB2AFGFR2THRANQO2MMP15HDAC3ITGB4ITGAVPRKCZ
Genes (30): ADAM9, CTSB, DPP4, FGFR2, HDAC3, HDAC5, ITGA9, ITGAV, ITGB4, JAK3, MMP15, NQO2, PDE4A, PDGFA, PRKACB, PRKCA, PRKCZ, PRKD3, PSMF1, RARG, TGFA, TGFB1, TGFB1I1, TGFB2, THRA, THRB, TNFRSF10B, TNFRSF10D, TNFSF13B, TUBB2A
